Paper: PMC7490338
Source: Rummagene, which extracts columns of genes from supplementary tables. Genes are given as human symbols even where the study used another organism, and not in the table's order.

Column: Table_3.XLSX-EDN-Unnamed_0
Caption: expressed mRNAs or DEGs from gene expression datasets representative of EDN and DN populations (**Supplementary Table S3**)  Click here for additional data file
Genes (1002): ABCA12 ABCA5 ABCB1 ABCC3 ABCG5 ABHD1 ABHD14A ABO ABRA ACAD11 ACO2 ACTA1 ACTN3 ACTR6 ACTRT3 ACY3 ADAMDEC1 ADAMTS1 ADAMTS19 ADAMTS4 ADAMTS5 ADAMTS7 ADCYAP1R1 ADGRE3 ADGRL4 ADH1A ADH1B ADH1C ADH6 ADIPOQ ADIRF ADORA3 ADPRHL1 ADRA2C AEBP1 AFF2 AGMAT AGTR1 AGXT AJUBA AK6 AKAP10 AKR1B10 ALK ALPL ALX1 ALX4 ALYREF ANGPTL1 ANKRD20A1 ANKRD22 ANKRD36B ANLN ANXA1 AP1S2 APBB1IP APCDD1 APOBEC1 APOBR APOD APOL3 APOLD1 AQP5 ARC ARHGAP33 ARID4A ARL4C ARRB1 ASCL2 ASPM ASPNAT ASS1 ATF3 ATF6B ATP2B3 ATP8B2 ATP8B3 ATPAF2 B3GALT5 BAHCC1 BCL2A1 BCL2L15 BCL3 BEST1 BHLHE40 BIRC3 BMAL1 BORCS8 BTBD8 BTG2 C10orf120 C10orf62 C11orf42 C11orf96 C12orf57 C14orf132 C16orf89 C1QB C1QC C1orf162 C22orf15 C5AR1 C7 CA14 CA4 CA8 CABP1 CALB1 CALD1 CALHM5 CAMK1G CARD18 CAVIN2 CBARP CCDC112 CCDC144A CCDC68 CCDC82 CCDC88B CCL17 CCL2 CCL20 CCL3 CCL4 CCL8 CCN1 CCN2 CCN5 CCNF CCNL1 CD300E CD300LB CD55 CD69 CD86 CD96 CDC20 CDH19 CDKN1A CEACAM3 CEBPA CEBPB CEBPD CECR2 CENPF CENPX CEP290 CFAP100 CFAP47 CFD CFH CFHR1 CFI CGREF1 CH25H CHGB CHI3L1 CHODL CHRDL2 CHRNA10 CHRNB2 CHST6 CIDEA CIDEC CIRSR CISH CKM CLC CLDN19 CLDN4 CLEC1A CLEC2B CLEC4E CLMP CLNK CMBL CNNM1 CNR1 CNTNAP5 COL14A1 COL17A1 COL1A2 COL4A4 COL6A6 COL8A1 COPS2 COX14 CP CPED1 CPNE6 CPVL CR2 CREB3L2 CRHBP CRIP3 CRLF1 CRY1 CSF3R CSNK2A3 CSRNP1 CSRP1 CSRP3 CTLA4 CXCL1 CXCL2 CXCL3 CXCL8 CXCR1 CXCR2 CXCR4 CXCR5 CYBRD1 CYP1B1 CYP26B1 CYP2E1 CYP2S1 CYP3A5 CYP3A7 CYP4F11 CYTIP DAAM2 DAPP1 DARS2 DCAF12L1 DCXR DDC DDX11 DEK DENND3 DEPDC1B DEPDC7 DES DGCR6L DIAPH2 DIO1 DKK3 DLEC1 DLL4 DMD DMRT2 DNAAF11 DNAJB9 DNASE1L3 DPP6 DPT DRC12 DRICH1 DSCAML1 DTHD1 DUSP1 DUSP10 DUSP2 DUSP5 DUSP6 DUSP8 DYNLT3 DYNLT4 EBF1 EBF3 ECE2 ECEL1 ECRG4 EDAR EDN2 EEA1 EEF1A2 EGR1 EGR2 EGR3 EID3 EIF5B ELF3 ELMO1 ELOVL4 EMX2 ENDOU EPAS1 EPHB2 EPHB3 EPHX2 EPX ERFE ERRFI1 ERVH48-1 ESF1 ESM1 ETAA1 ETFRF1 ETV4 EVI2A EVI2B EVI5L EYA4 F12 F13A1 F2RL3 F8 FAAP24 FABP4 FAIM2 FAM162B FAM180A FAM181B FBH1 FBN3 FCAR FCER1G FCGR2A FCGR3A FCGR3B FCN1 FFAR2 FGA FGF7 FHL5 FILIP1L FKBP3 FLNA FLT1 FMN2 FMO2 FMO3 FMOD FOLR3 FOS FOSB FOSL2 FOXF1 FOXI2 FOXJ1 FOXL1 FOXS1 FPR1 FPR2 FRK FRZB FSD2 FST FSTL1 FUT7 G6PC1 GABRP GADD45A GADD45B GAL3ST3 GALM GARIN6 GBP2 GCC2 GDF11 GDF15 GEM GFI1 GFRA2 GGT5 GINS2 GJA1 GJA3 GLMN GNG4 GNLY GOLGA3 GOLGA4 GOLT1B GPAT3 GPBAR1 GPR15 GPR153 GPR161 GPR162 GPR174 GPR179 GPR183 GPR3 GPR34 GPR35 GPR37 GPR4 GPR68 GPRC5A GPRIN2 GREB1L GREM1 GRIK1 GRIK4 GUCY2C H1-1 H1-4 H2AC20 H2AC21 H2AC6 H2BC9 H3C1 H3C13 H3C3 H3C4 H3C6 H4C11 H4C13 H4C16 H4C2 H4C3 H4C4 H4C5 H4C6 H4C8 HABP2 HAT1 HAUS3 HBEGF HCAR1 HCAR2 HCLS1 HCRT HCRTR1 HEATR9 HES1 HES2 HFE HGF HHIPL1 HLA-DPA1 HMGA2 HMGCS2 HMGN5 HNRNPA1 HNRNPUL1 HOXC5 HPGD HPSE HRG HS6ST2 HSD17B6 HSP90AA1 HSPA1B HSPA4L HSPA6 HSPE1 ICAM1 ICAM4 ICOS IER2 IFRD1 IGF2BP1 IGFBP1 IGSF10 IHH IKBIP IL17D IL18 IL18R1 IL18RAP IL1B IL1RN IL6 IL7R IMPG1 INHBB INKA1 INMT INSIG1 IRS2 IRX6 ITGA1 ITGA9 ITGAX ITGB3BP ITPR3 ITPRIP ITPRIPL1 JCHAIN JUN JUNB JUND KAZALD1 KCNG2 KCNH7 KCNK10 KCNK3 KCNS1 KDM6B KIF19 KIF20A KIF20B KLB KLF10 KLF4 KLF5 KLF6 KLF9 KLHDC7A KLHL6 KLK13 KLRD1 KLRG2 KMT5C KRTAP5-8 KRTAP9-3 LACC1 LAMA2 LAMP3 LAPTM5 LCA5L LCNL1 LDHAL6B LDLR LEP LGALS16 LGR5 LGR6 LIF LILRB3 LIN9 LINGO4 LMO1 LMOD1 LOC389831 LPA LPAR1 LPL LRCOL1 LRRC19 LRRC70 LRRCC1 LRRTM1 LSMEM1 LTBP1 LTF LY75-CD302 LYZ LYZL1 M1AP MACC1 MAFF MAFK MAMDC2 MAP1B MAP1LC3C MAP3K13 MAP6D1 MARCHF1 MAST4 MATN2 MB MBD6 MBLAC1 MCL1 MDFI MED13 MEFV MELTF MEOX1 MESP1 MFAP2 MFAP4 MFAP5 MFSD2B MFSD6L MIDN MMP1 MMP7 MMP9 MNDA MNS1 MNT MOGAT2 MOGAT3 MOV10L1 MOXD1 MROH2B MROH5 MRPL41 MSANTD1 MSMO1 MSRB1 MT2A MTNR1A MUC1 MUC3A MXD1 MYADM MYBL1 MYBPC1 MYBPC2 MYC MYH2 MYH7 MYL11 MYL2 MYLK2 MYO1H MYOZ3 NAMPT NANOS1 NDNF NDUFAF1 NDUFAF4 NECAB1 NEFH NEFL NEGR1 NEU4 NEXN NFIL3 NFKB2 NFKBID NFKBIZ NHLRC1 NID1 NKPD1 NKX2-3 NLRP2 NME4 NOL4 NOMO1 NOTUM NPIPA1 NPIPB3 NPIPB5 NPM3 NPTX1 NPY1R NR0B2 NR1D1 NR1I3 NR2E3 NR4A1 NR4A2 NR4A3 NRAP NRARP NRXN1 NSRP1 NT5C3A NT5M NUAK2 NUCB2 NUSAP1 NXNL2 NYNRIN OLFM2 OLFM4 OLFML3 OLR1 OR10H4 OR4K17 OSCAR OSM OSR2 OTUB2 OXT OXTR PADI4 PARM1 PATL2 PCDH18 PCDHB16 PCK1 PCNX4 PDCD2L PDE10A PDE4B PDGFRA PDGFRB PDGFRL PDK4 PELO PER1 PER3 PFDN4 PFN4 PHF24 PHLDA2 PIANP PIAS1 PIM1 PIM3 PKD1L2 PKD1L3 PLA2G2D PLAAT5 PLAC9 PLAUR PLCXD3 PLG PLGLB1 PLGLB2 PLIN1 PLIN4 PLK3 PLN PLXNA4 PM20D2 PNOC POC1B POTEG POU2F3 PPID PPIG PPP1R14B PPP1R15A PPP1R1A PPP1R1B PPP1R27 PPP1R3C PRADC1 PRDM1 PRELID1 PRELP PREX1 PRIMA1 PRKG2 PROK2 PROM1 PRPH2 PRR36 PRSS50 PTGER1 PTGER3 PTGES3 PTGFR PTGS2 PTHLH PTN PTP4A1 PTP4A3 PTPN22 PTPN5 PTPRQ PTRHD1 PXMP2 PYY R3HCC1L R3HDML RAB12 RAB26 RAC3 RACK1 RAD9B RAP1B RASD1 RASL10B RASSF2 RBM24 RBM3 RBM44 RBMS3 RCAN1 RCOR2 RDH8 REG1A REG1B REL RELN REM2 RERGL RET RETREG1 RFTN1 RGS1 RGS16 RGS2 RHCG RHOB RHOD RIPOR2 RIPPLY1 RNF112 RNF17 RNF186 RNFT1 RPGR RPL13 RPL30 RPL32 RPL35 RPL35A RPL36 RPL37A RPL8 RPL9 RPS14 RPS16 RPS2 RPS29 RPS9 RPSA RRAD RSRC2 S100A4 S100A8 S100A9 S1PR3 S1PR5 SAMD13 SAMD5 SAMD9 SAMHD1 SAMSN1 SBSPON SCARA5 SCD SCML1 SCML4 SCN1B SCN3B SCN4B SCN7A SDF2L1 SEBOX SELE SELL SERPINE1 SFTPB SH2D2A SHMT1 SHOC1 SIGLEC10 SIGLEC11 SLA SLA2 SLAMF6 SLC10A1 SLC16A13 SLC17A7 SLC18A2 SLC19A2 SLC1A3 SLC1A7 SLC20A1 SLC22A24 SLC22A7 SLC25A25 SLC25A47 SLC26A7 SLC26A8 SLC28A2 SLC2A3 SLC35E1 SLC38A2 SLC38A7 SLC6A19 SLC7A11 SLC7A13 SLC7A9 SLC9A4 SLCO5A1 SLIRP SLITRK2 SLN SMAP2 SMC3 SMC4 SMIM21 SMOC2 SNAI1 SNAI2 SNAP25 SNCA SNX10 SOCS3 SOWAHD SOX9 SPARCL1 SPATA31G1 SPINK1 SPMIP5 SPR SPRYD4 SQLE SRPX SRPX2 SSB SSTR2 ST8SIA4 STAP1 STAR STARD4 STC1 STEAP4 STK17B STK26 SUGT1 SULT1C4 SULT2B1 SURF1 SUSD3 SVEP1 SYCP2 SYCP2L SYNPO2 SYT10 TACC1 TAF6L TAMALIN TAS2R3 TASL TBX18 TCEAL2 TCL1A TDRD1 TEAD1 TEF TFPI THBD THEMIS2 THRSP TIMP3 TIMP4 TINAGL1 TLR2 TLR4 TMC1 TMC3 TMED7 TMEM119 TMEM125 TMEM156 TMEM178A TMEM200C TMEM216 TMEM217 TMEM223 TMEM252 TMEM256 TMEM63C TMEM92 TMOD4 TNFAIP3 TNFRSF13C TNFRSF19 TNFSF10 TNFSF8 TNFSF9 TNNT1 TOP2A TOX2 TP73 TPM2 TPP1 TRAF1 TRARG1 TRAT1 TREM1 TREM2 TREML1 TREX2 TRIB1 TRIL TRIM46 TRIM72 TRPC4 TSPAN11 TTBK1 TTC24 TTC38 TUBB4A TUBB4B TXLNB UBD UCHL1 UFSP1 UGCG UHRF1 ULK1 UNC5CL UPF3B UQCC2 UQCRQ USH1G VCAM1 VMP1 VNN1 VNN2 VSIG4 WASF1 WEE1 WNT11 WNT4 WNT7B WSCD1 XIRP2 XRCC4 YEATS4 ZC3H12A ZFAND5 ZFP36 ZFP36L1 ZFP36L2 ZNF100 ZNF267 ZNF331 ZNF385D ZNF683 ZNF804B ZNF829 ZNF835 ZNF91 ZNF92 ZNF93 ZSCAN23 ZSWIM4
